Paper: PMC5530464
Source: Rummagene, which extracts columns of genes from supplementary tables. Genes are given as human symbols even where the study used another organism, and not in the table's order.

Column: 13059_2017_1266_MOESM3_ESM.xlsx-Table_S1-Unnamed_1; 13059_2017_1266_MOESM2_ESM.txt--TF
Caption: One enhancer can regulate the expression of multiple genes [5**3**]  This file includes Tables S1–S4. (XLSX 47 kb)
Genes (535): AHR, ALX1, ALX3, ALX4, AR, ARNT, ARX, ASCL2, ATF1, ATF2, ATF3, ATF4, ATF7, ATOH1, BARHL1, BARHL2, BARX1, BARX2, BATF, BATF3, BCL11A, BCL3, BCLAF1, BHLHA15, BHLHE22, BHLHE23, BHLHE40, BHLHE41, BMAL1, BRCA1, BSX, CCNT2, CDX1, CDX2, CEBPA, CEBPB, CEBPD, CEBPE, CEBPG, CENPB, CHD2, CLOCK, CPEB1, CREB1, CREB3, CREB3L1, CREB3L2, CREB5, CRX, CTCF, CTCFL, CUX1, CUX2, DBP, DBX1, DBX2, DLX1, DLX2, DLX3, DLX4, DLX5, DLX6, DMBX1, DPRX, DRGX, DUXA, E2F1, E2F2, E2F3, E2F4, E2F6, E2F7, E2F8, EBF1, EGR1, EGR2, EGR3, EGR4, EHF, ELF1, ELF3, ELF4, ELF5, ELK1, ELK3, ELK4, EMX1, EMX2, EN1, EN2, EOMES, EP300, ERF, ERG, ESR1, ESRRA, ESRRB, ESRRG, ESX1, ETS1, ETS2, ETV1, ETV2, ETV3, ETV4, ETV5, ETV6, EVX1, EVX2, FEV, FIGLA, FLI1, FOS, FOSL1, FOXA1, FOXA2, FOXB1, FOXC1, FOXC2, FOXD1, FOXD2, FOXD3, FOXF2, FOXG1, FOXI1, FOXJ2, FOXJ3, FOXK1, FOXL1, FOXN1, FOXO1, FOXO3, FOXO4, FOXO6, FOXP3, FOXQ1, GABPA, GATA1, GATA2, GATA3, GATA4, GATA5, GBX1, GBX2, GCM1, GCM2, GFI1, GLI2, GLIS1, GLIS2, GLIS3, GMEB2, GRHL1, GSC, GSC2, GSX1, GSX2, GTF3C2, HAND1, HDAC2, HES7, HESX1, HEY1, HEY2, HIC1, HIC2, HLF, HMBOX1, HMGN3, HMX1, HMX2, HMX3, HNF1A, HNF1B, HNF4A, HNF4G, HOMEZ, HOXA1, HOXA10, HOXA11, HOXA13, HOXA2, HOXA3, HOXA4, HOXA5, HOXA6, HOXA7, HOXA9, HOXB13, HOXB2, HOXB3, HOXB4, HOXB5, HOXB6, HOXB7, HOXC10, HOXC11, HOXC12, HOXC13, HOXC4, HOXC5, HOXC6, HOXC8, HOXC9, HOXD1, HOXD11, HOXD12, HOXD13, HOXD3, HOXD8, HOXD9, HSF1, HSF2, HSF4, HSFY2, ID4, IRF1, IRF2, IRF3, IRF4, IRF5, IRF7, IRF8, IRF9, IRX2, IRX3, IRX4, IRX5, IRX6, ISL2, ISX, JDP2, JUN, JUND, KLF12, KLF13, KLF14, KLF16, KLF7, LBX2, LEF1, LHX1, LHX2, LHX4, LHX6, LHX8, LHX9, LMX1A, LMX1B, MAFB, MAFF, MAFG, MAFK, MAX, MEF2A, MEF2B, MEF2C, MEF2D, MEIS1, MEIS2, MEIS3, MEOX1, MEOX2, MESP1, MGA, MLX, MLXIPL, MNT, MNX1, MSC, MSX1, MSX2, MTF1, MXI1, MYB, MYBL1, MYBL2, MYC, MYCN, MYEF2, MYF6, MYOD1, MZF1, NANOG, NEUROD2, NEUROG2, NFAT5, NFATC1, NFE2, NFE2L1, NFIA, NFIB, NFIC, NFIL3, NFIX, NFKB1, NFKB2, NFYA, NHLH1, NKX1-1, NKX1-2, NKX2-1, NKX2-2, NKX2-3, NKX2-4, NKX2-5, NKX2-6, NKX2-8, NKX3-1, NKX3-2, NKX6-1, NKX6-2, NKX6-3, NOBOX, NOTO, NR2C2, NR2E1, NR2F1, NR2F2, NR2F6, NR3C1, NR3C2, NR4A2, NRF1, NRL, OLIG1, OLIG2, OLIG3, ONECUT1, ONECUT3, OSR1, OSR2, OTX1, OTX2, PAX1, PAX2, PAX3, PAX4, PAX5, PAX6, PAX7, PAX8, PAX9, PBX1, PBX3, PDX1, PHOX2A, PHOX2B, PITX1, PITX2, PITX3, PKNOX1, PKNOX2, PLAGL1, POLR3A, POU1F1, POU2F1, POU2F2, POU2F3, POU3F1, POU3F2, POU3F3, POU3F4, POU4F1, POU4F2, POU4F3, POU5F1, POU6F1, POU6F2, PPARGC1A, PRDM1, PRDM4, PROP1, PROX1, PRRX1, PRRX2, RAD21, RARA, RARB, RARG, RAX, RAX2, REL, RELA, REST, RFX1, RFX2, RFX3, RFX4, RFX5, RFX7, RHOXF1, RORA, RREB1, RUNX1, RUNX2, RUNX3, RXRA, RXRB, RXRG, SCRT1, SCRT2, SETDB1, SHOX, SHOX2, SIN3A, SIRT6, SIX1, SIX2, SIX4, SIX5, SIX6, SMAD3, SMARCB1, SMARCC2, SMC3, SNAI2, SOAT1, SOX1, SOX10, SOX11, SOX12, SOX13, SOX14, SOX15, SOX17, SOX18, SOX2, SOX21, SOX3, SOX30, SOX4, SOX5, SOX7, SOX8, SOX9, SP1, SP100, SP2, SP3, SP4, SP8, SPDEF, SPI1, SPIB, SPIC, SREBF1, SREBF2, SRF, SRY, STAT1, STAT3, TAF1, TAL1, TBP, TBR1, TBX1, TBX15, TBX2, TBX20, TBX21, TBX4, TBX5, TBXT, TCF12, TCF21, TCF3, TCF4, TCF7, TCF7L1, TCF7L2, TEAD1, TEAD3, TEAD4, TEF, TFAP2A, TFAP2B, TFAP2C, TFAP4, TFCP2, TFE3, TFEB, TFEC, TGIF1, TGIF2, TGIF2LX, THAP1, THRA, THRB, TLX2, TP53, TP63, TP73, TRIM28, UNCX, USF1, USF2, VAX1, VAX2, VDR, VENTX, VSX1, VSX2, XBP1, YY1, YY2, ZBED1, ZBTB12, ZBTB14, ZBTB18, ZBTB3, ZBTB33, ZBTB49, ZBTB6, ZBTB7A, ZBTB7B, ZBTB7C, ZEB1, ZIC1, ZIC2, ZIC3, ZIC4, ZKSCAN3, ZNF143, ZNF232, ZNF263, ZNF282, ZNF410, ZNF524, ZNF713, ZNF740, ZNF75A, ZNF784, ZSCAN16, ZSCAN4

Column: 13059_2017_1266_MOESM3_ESM.xlsx-Table_S2-Unnamed_1; 13059_2017_1266_MOESM3_ESM.xlsx-Table_S3-Unnamed_2
Caption: One enhancer can regulate the expression of multiple genes [5**3**]  This file includes Tables S1–S4. (XLSX 47 kb)
Genes (10): AR, CTCF, ERG, ETS1, ETV1, GABPA, GATA2, NR3C1, TCF7L2, TF

Column: 13059_2017_1266_MOESM3_ESM.xlsx-Table_S4-Table_S4_List_of_153_TF_hubs_in_prostate_network
Caption: One enhancer can regulate the expression of multiple genes [5**3**]  This file includes Tables S1–S4. (XLSX 47 kb)
Genes (143): ATF1, ATF2, ATF3, BATF, BCL11A, BCL3, BCLAF1, BHLHE40, CCNT2, CEBPB, CEBPD, CHD2, CREB1, CREB3, CREB3L1, CREB3L2, CTCF, CTCFL, E2F1, E2F4, E2F6, EGR1, EGR2, EGR3, EGR4, EHF, ELF1, ELF3, ELF5, ELK1, ELK3, ELK4, EP300, ERF, ERG, ETS1, ETV1, ETV3, ETV4, ETV5, ETV6, FEV, FLI1, FOS, FOSL1, FOXB1, FOXD2, FOXD3, FOXG1, FOXI1, FOXJ2, FOXJ3, FOXK1, FOXL1, FOXN1, FOXO4, FOXO6, FOXP3, GABPA, GATA2, GMEB2, GRHL1, GTF3C2, HDAC2, HEY1, HMGN3, HNF4A, IRF1, IRF3, IRF4, JDP2, JUN, KLF12, KLF14, KLF16, KLF7, MAFK, MAX, MEF2C, MYC, NFE2, NFIA, NFIB, NFIX, NFYA, NKX2-3, NKX2-5, NKX2-6, NKX2-8, NKX3-1, NKX3-2, NR2C2, NR2F2, NR3C1, NRF1, PAX5, PBX3, POU2F2, PRDM1, RAD21, REST, RFX3, RFX4, RFX5, RUNX2, RUNX3, RXRA, SETDB1, SIN3A, SMARCB1, SMC3, SP1, SP2, SP3, SP4, SP8, SPDEF, SPI1, SREBF1, SRF, STAT3, TAF1, TBP, TCF12, TCF7L2, TFAP2A, TFAP2B, TFAP2C, TP53, TP73, TRIM28, USF1, XBP1, YY1, ZBTB14, ZBTB33, ZBTB7A, ZIC1, ZIC2, ZIC3, ZNF143, ZNF263, ZNF740

Column: 13059_2017_1266_MOESM4_ESM.xlsx-Table_S5-Table_S5_List_of_genes_significantly_affected_by_SNV_SV_and_methylation
Caption: 169 genes with significantly altered promoters and 187 genes with significantly altered enhancers. Overall, 26**4**  This file includes Tables S5–S12. (XLSX 2964 kb)
Genes (730): ABCB10, ABCC8, ABCD1, ABLIM1, ACADVL, ACAP1, ACCSL, ACE, ACOT7, ACOX2, ACP2, ACSM1, ACSS3, ACTA1, ACTA2, ACVR1, ADAM28, ADAM32, ADGRL4, ADHFE1, ADIRF, AFAP1L1, AGPS, AGTR1, AHRR, AKAP19, AKNA, AKR1B1, ALDH3A1, ALKBH3, AMBRA1, AMIGO2, ANKRD22, ANXA2, AOX1, AP3M2, APOA1, APOA4, APOA5, APOBEC3F, APOC3, APOD, ARF1, ARFGAP2, ARFIP1, ARHGAP1, ARHGAP10, ARHGAP42, ARHGDIB, ARHGEF1, ARHGEF3, ARID4B, ARMCX1, ARMCX2, ARPC1A, ARSJ, ARX, ASGR1, ASGR2, ASPNAT, ATAD1, ATF7IP2, ATG13, ATP1B2, ATXN7L1, B3GALNT1, B3GALNT2, B3GALT5, B3GNT5, B9D2, BACE1, BACE2, BAHCC1, BAIAP2L1, BCL6B, BCL7C, BCL9L, BHLHA15, BKGD, BLVRA, BMP8B, BMPR1A, BRI3, BRINP1, BRWD1, BTBD3, BTN2A1, BUD13, C15orf62, C1orf35, C2CD2, C2CD4A, C3orf18, C8orf76, CABYR, CACNA1B, CADM1, CAMK2N1, CASP8, CCDC169, CCDC181, CCDC28B, CCDC90B, CCNE2, CCNP, CCT6B, CD38, CD44, CD68, CD74, CD82, CDC42BPA, CDC42EP5, CDCA7L, CDKL2, CDX2, CEACAM21, CELF1, CELF4, CELF6, CENPB, CENPV, CEP15, CEP164, CEP72, CFAP418, CGAS, CH25H, CHD3, CHMP7, CHRM4, CHRNB1, CHST7, CIART, CIBAR1, CIC, CKAP5, CLDN7, CLMN, CMBL, CMTM3, CNIH1, CNKSR3, CNN3, CNTROB, COA1, COA6, COL4A6, CORIN, CORO2B, CPAMD8, CPT1A, CRACR2A, CREB3L1, CRPPA, CRY2, CRYAB, CSF1, CSTA, CSTPP1, CTDNEP1, CTF1, CUL4A, CYB5D1, CYBA, CYBRD1, CYP11A1, CYP1B1, CYP27A1, CYP2W1, CYP7B1, CYRIB, DAB1, DACT2, DDB2, DENND2B, DGKZ, DGLUCY, DISC1, DLEC1, DLG4, DLX6, DNAH2, DNAJA4, DOK6, DSCAM, DSCAML1, DVL2, DYRK2, EBF2, ECHDC1, ECHDC3, EFNB3, EFS, EIF1AY, EIF3H, EIF4A1, EIF5A, ELFN1, ELP5, EML1, ENTPD3, EPSTI1, ERF, ERG, ESPN, ESRP1, ETS2, EVX1, EXT2, F2, F3, FADS2, FAHD2B, FAM13A, FAM174B, FAM25A, FAM3B, FANCF, FAS, FAXDC2, FBXO17, FBXO27, FBXO5, FERMT1, FES, FGF11, FGF12, FJX1, FKBP10, FKBP1B, FNDC3A, FNTA, FOXL2, FOXL2NB, FOXM1, FOXP1, FREY1, FTH1, FUT9, FXR2, GABARAP, GABRB3, GALC, GALNT13, GET1, GFRA3, GGPS1, GJC2, GLUD1, GNAI2, GNG4, GNPDA1, GPRASP3, GPS2, GPT, GPX3, GPX7, GRIA3, GRM7, GSDMD, GSK3A, GUCY1A1, GUK1, H2AC25, H2BC26, H3-4, HACD1, HARBI1, HDAC9, HES7, HEXA, HFE, HLA-F, HM13, HMGN1, HMGN4, HNF1B, HOXA13, HOXA4, HOXA7, HOXB7, HOXD1, HS6ST2, HSD17B12, HTR3A, HTR3B, HYI, ID2, IER3, IFIT1, IFIT1B, IFIT3, IFIT5, IFRD1, IGF1, IGSF5, IKZF1, IL17D, IL17RE, IL36R, INA, INPP1, INSIG1, INTS6L, INTS8, IRF2BP2, ISYNA1, ITGA6, ITGA8, ITGB1, ITIH5, JAKMIP3, JARID2, JMJD4, JMJD6, KAT6A, KAZN, KCNAB3, KCNC4, KCNE3, KCNJ15, KCNJ6, KCNK1, KCNK3, KCTD11, KCTD3, KDM2A, KDM6B, KIAA2013, KIF20B, KIF3B, KLF11, KLF8, KLHL21, KLLN, KRABD3, KRABD4, KRT23, KSR1, KSR2, LARGE2, LCA5L, LDAH, LDHB, LGALS3, LGALS3BP, LGI1, LIMCH1, LIN7A, LIPA, LIPF, LIPJ, LIPK, LIPM, LIPN, LMTK1, LONP2, LOXL4, LRCH2, LRP4, LRRC4, LRRK1, LRRN1, LYPD4, LYPLA1, LYST, MAD2L1, MADD, MAF, MAL2, MAOB, MAP10, MAP6D1, MAPK8IP1, MDFI, MDK, ME1, MEGF8, MEST, MEX3A, MGP, MICU2, MID1, MINPP1, MIOS, MMRN2, MMS22L, MN1, MPDU1, MPV17L, MRPL13, MRPL15, MRPL57, MT1E, MT1G, MT1M, MTBP, MTDH, MTERF3, MTMR2, MTURN, MTX2, MX1, MX2, MYBPC3, MYH10, MYH14, MYT1, N4BP2L1, NAA38, NBPF10, NCAPG, NDEL1, NDNF, NDUFAF6, NEU1, NEURL4, NINL, NKX2-1, NLGN2, NMNAT3, NNMT, NNT, NPY, NPY4R, NQO1, NR1H3, NR3C1, NRN1, NRSN2, NT5C, NTNG1, NTPCR, NUP133, NUP160, NUP88, NUTM2A, NUTM2D, NXPE1, NXPE2, NXPE4, OBSCN, ODF4, OPRL1, OSBPL9, OXGR1, P3H3, PABPC5, PACSIN3, PAFAH1B2, PAH, PAK1, PANK1, PAPSS2, PARP14, PARP6, PCDH17, PCDHA4, PCDHB4, PCDHGA10, PCDHGA11, PCDHGA8, PCDHGB2, PCDHGB6, PCDHGB7, PCNX2, PCP4, PCSK7, PDCD6, PDE4DIP, PDE5A, PDE8B, PDLIM4, PDZK1IP1, PER1, PEX16, PFN2, PHF14, PHF21A, PHF23, PHKB, PHOSPHO2, PI15, PIEZO1, PIK3R5, PITRM1, PITX2, PKP1, PLEKHG6, PLIN5, PLOD1, PLPP2, PLSCR3, PLTP, PMP22, POLR2A, POU2F2, POU3F3, PPARG, PRDM11, PRDM15, PRDM5, PRLR, PROM1, PRR15, PRR19, PRSS38, PRUNE2, PSG3, PSG5, PSMB8, PSMC3, PSMC6, PSMG1, PTEN, PTGS2, PTN, PTPMT1, PYCARD, QPCT, R3HCC1, RAB4A, RAD51AP1, RAD54B, RAE1, RAPSN, RARB, RARRES2, RBM34, RBM7, RBP1, RCAN1, RCCD1, REXO2, RGS17, RHOQ, RHOU, RIPK4, RND1, RNF187, RNF212, RNF214, RNF222, RNLS, RP9, RPL39L, RPP30, RRP15, RTL8B, SAP18, SAT2, SCUBE2, SDCBP2, SEL1L, SENP3, SEPTIN6, SERP2, SFXN3, SH3BGR, SHBG, SHLD2, SHROOM4, SIDT2, SIK3, SIPA1L2, SKA3, SLC12A7, SLC13A5, SLC15A2, SLC15A4, SLC16A12, SLC16A13, SLC25A20, SLC25A23, SLC26A4, SLC27A3, SLC2A4, SLC35F3, SLC35G2, SLC35G6, SLC39A13, SLC39A9, SLC45A2, SLC6A15, SLC7A4, SLC8A2, SLFN11, SMAD6, SMARCA1, SNAP47, SNCG, SNPH, SOSTDC1, SOX15, SP140L, SPART, SPATA17, SPEG, SPEM1, SPEM2, SPI1, SPMIP4, SPON2, SPOP, SPRY4, SPTBN4, SPTSSB, SRGAP3, ST3GAL1, STAMBPL1, STAT6, STEAP2, STK33, STXBP5L, STXBP6, SULT1C4, SUSD5, SYCP2L, SYNGR2, TAF2, TAGLN, TARBP1, TASP1, TBC1D1, TBC1D31, TBCE, TBX5, TCEA1, TCERG1L, TDRD1, TECR, TF, TFAP2A, TFAP2C, TFPI2, TGFBR1, TIMP2, TMCO1, TMEFF1, TMEM102, TMEM106A, TMEM107, TMEM131L, TMEM145, TMEM154, TMEM25, TMEM256, TMEM37, TMEM70, TMEM88, TMEM95, TMPRSS2, TNFRSF10C, TNFRSF10D, TNFSF12, TNFSF12-TNFSF13, TNFSF13, TNK1, TOLLIP, TOMM20, TP53, TP53AIP1, TP53INP1, TRAK1, TRAPPC1, TRIM11, TRIM17, TRIM2, TRIM34, TRIM68, TRIP13, TRIP6, TRPM4, TSPAN18, TSPYL5, TUBB6, UBAC2, UCHL1, UMODL1, UMPS, URB2, USP28, USP4, VAMP2, VANGL2, VILL, VIM, VIRMA, VSTM2A, WAPL, WDR17, WFDC5, WNT3A, WNT9A, WRAP53, WSB2, WT1, WTIP, WWOX, XAF1, XK, YBX2, YTHDC1, ZBTB16, ZBTB4, ZBTB7C, ZC3HAV1L, ZDHHC1, ZFHX4, ZKSCAN7, ZNF135, ZNF334, ZNF408, ZNF439, ZNF454, ZNF496, ZNF512, ZNF526, ZNF532, ZNF574, ZNF595, ZNF655, ZNF660, ZNF662, ZNF678, ZPR1, ZSCAN1, ZSCAN20, ZW10

Column: 13059_2017_1266_MOESM4_ESM.xlsx-Table_S7-Table_S7_Detailed_list_of_genes_with_significant_structural_rearrangements_in_their_coding_CDS_promoter_and_enhancer_regions
Caption: 169 genes with significantly altered promoters and 187 genes with significantly altered enhancers. Overall, 26**4**  This file includes Tables S5–S12. (XLSX 2964 kb)
Genes (254): ABCB10, ACADVL, ACAP1, ACCSL, ACP2, ACTA1, ACTA2, ADIRF, ALKBH3, AMBRA1, ANKRD22, APOA1, APOA4, APOA5, APOC3, ARF1, ARFGAP2, ARHGAP1, ARHGAP10, ARHGEF1, ARID4B, ASGR1, ASGR2, ATAD1, ATG13, ATP1B2, B3GALNT2, B3GALT5, BACE1, BACE2, BCL6B, BMPR1A, BRWD1, BUD13, C1orf35, C2CD2, CADM1, CD68, CD82, CEACAM21, CELF1, CEP164, CH25H, CHD3, CHRM4, CHRNB1, CIC, CKAP5, CLDN7, CNTROB, COA6, CREB3L1, CRY2, CSTPP1, CTDNEP1, CYB5D1, DDB2, DGKZ, DISC1, DLG4, DNAH2, DSCAM, DSCAML1, DVL2, EFNB3, EIF1AY, EIF4A1, EIF5A, ELP5, ERF, ERG, ETS2, EXT2, F2, FAM25A, FAM3B, FAS, FGF11, FOXP1, FREY1, FXR2, GABARAP, GET1, GGPS1, GJC2, GLUD1, GNG4, GPS2, GSK3A, GUK1, H2AC25, H2BC26, H3-4, HARBI1, HES7, HMGN1, HSD17B12, HTR3A, HTR3B, IFIT1, IFIT1B, IFIT3, IFIT5, IGSF5, IRF2BP2, JMJD4, KCNAB3, KCNJ15, KCNJ6, KCNK1, KCTD11, KDM6B, KIF20B, KLLN, KSR1, LARGE2, LCA5L, LIPA, LIPF, LIPJ, LIPK, LIPM, LIPN, LRP4, LYPD4, LYST, MADD, MAF, MAP10, MAPK8IP1, MDK, MEGF8, MINPP1, MMRN2, MMS22L, MPDU1, MX1, MX2, MYBPC3, MYH10, NAA38, NDEL1, NEURL4, NLGN2, NNMT, NR1H3, NTPCR, NUP133, NUP160, NUTM2A, NUTM2D, NXPE1, NXPE2, NXPE4, OBSCN, ODF4, PACSIN3, PAFAH1B2, PANK1, PAPSS2, PCNX2, PCP4, PCSK7, PER1, PEX16, PHF21A, PHF23, PIK3R5, PLSCR3, POLR2A, POU2F2, PRDM11, PRDM15, PRR19, PRSS38, PSG3, PSG5, PSMC3, PSMG1, PTEN, PTPMT1, RAB4A, RAPSN, RBM34, RBM7, REXO2, RHOU, RIPK4, RNF187, RNF214, RNF222, RNLS, RPP30, SAT2, SENP3, SH3BGR, SHBG, SHLD2, SIDT2, SIK3, SIPA1L2, SLC13A5, SLC16A12, SLC16A13, SLC2A4, SLC35F3, SLC35G6, SLC39A13, SNAP47, SNCG, SOX15, SPEM1, SPEM2, SPI1, STAMBPL1, TAGLN, TARBP1, TBCE, TMEM102, TMEM107, TMEM145, TMEM256, TMEM88, TMEM95, TMPRSS2, TNFSF12, TNFSF12-TNFSF13, TNFSF13, TNK1, TOMM20, TP53, TRAPPC1, TRIM11, TRIM17, TSPAN18, UMODL1, URB2, USP28, VAMP2, WAPL, WNT3A, WNT9A, WRAP53, WWOX, XAF1, YBX2, ZBTB16, ZBTB4, ZNF408, ZNF526, ZNF574, ZNF678, ZPR1, ZW10

Column: 13059_2017_1266_MOESM4_ESM.xlsx-Table_S8-Unnamed_4
Caption: 169 genes with significantly altered promoters and 187 genes with significantly altered enhancers. Overall, 26**4**  This file includes Tables S5–S12. (XLSX 2964 kb)
Genes (475): ABCC8, ABCD1, ABLIM1, ACE, ACOT7, ACOX2, ACSM1, ACSS3, ACVR1, ADAM28, ADAM32, ADGRL4, ADHFE1, ADIRF, AFAP1L1, AGPS, AGTR1, AHRR, AKAP19, AKNA, AKR1B1, ALDH3A1, AMIGO2, ANXA2, AOX1, AP3M2, APOBEC3F, APOD, ARFIP1, ARHGAP42, ARHGDIB, ARHGEF3, ARMCX1, ARMCX2, ARPC1A, ARSJ, ARX, ASPNAT, ATF7IP2, ATXN7L1, B3GALNT1, B3GNT5, B9D2, BAHCC1, BAIAP2L1, BCL7C, BCL9L, BHLHA15, BKGD, BLVRA, BMP8B, BRI3, BRINP1, BTBD3, BTN2A1, C15orf62, C2CD4A, C3orf18, C8orf76, CABYR, CACNA1B, CAMK2N1, CASP8, CCDC169, CCDC181, CCDC28B, CCDC90B, CCNE2, CCNP, CCT6B, CD38, CD44, CD74, CDC42BPA, CDC42EP5, CDCA7L, CDKL2, CDX2, CELF4, CELF6, CENPB, CENPV, CEP15, CEP72, CFAP418, CGAS, CHMP7, CHST7, CIART, CIBAR1, CLMN, CMBL, CMTM3, CNIH1, CNKSR3, CNN3, COA1, COL4A6, CORIN, CORO2B, CPAMD8, CPT1A, CRACR2A, CRPPA, CRYAB, CSF1, CSTA, CTF1, CUL4A, CYBA, CYBRD1, CYP11A1, CYP1B1, CYP27A1, CYP2W1, CYP7B1, CYRIB, DAB1, DACT2, DENND2B, DGLUCY, DLEC1, DNAJA4, DOK6, DYRK2, EBF2, ECHDC1, ECHDC3, EFS, EIF3H, ELFN1, EML1, ENTPD3, EPSTI1, ESPN, ESRP1, EVX1, F3, FADS2, FAHD2B, FAM13A, FAM174B, FAM3B, FANCF, FAS, FAXDC2, FBXO17, FBXO27, FBXO5, FERMT1, FES, FGF12, FJX1, FKBP10, FKBP1B, FNDC3A, FNTA, FOXL2, FOXL2NB, FOXM1, FTH1, FUT9, GABRB3, GALC, GALNT13, GFRA3, GNAI2, GNG4, GNPDA1, GPRASP3, GPT, GPX3, GPX7, GRIA3, GRM7, GSDMD, GUCY1A1, HACD1, HDAC9, HEXA, HFE, HLA-F, HMGN4, HNF1B, HOXA13, HOXA4, HOXA7, HOXB7, HOXD1, HS6ST2, HYI, ID2, IER3, IFRD1, IGF1, IKZF1, IL17D, IL17RE, IL36R, INA, INPP1, INSIG1, INTS6L, INTS8, ISYNA1, ITGA6, ITGA8, ITGB1, ITIH5, JAKMIP3, JARID2, JMJD6, KAT6A, KAZN, KCNC4, KCNE3, KCNK3, KCTD3, KDM2A, KIAA2013, KIF3B, KLF11, KLF8, KLHL21, KRABD3, KRABD4, KRT23, KSR2, LDAH, LDHB, LGALS3, LGALS3BP, LGI1, LIMCH1, LIN7A, LMTK1, LONP2, LOXL4, LRCH2, LRRC4, LRRK1, LRRN1, LYPLA1, MAD2L1, MAL2, MAOB, MAP6D1, MDFI, ME1, MEST, MEX3A, MGP, MICU2, MID1, MIOS, MN1, MPV17L, MRPL13, MRPL15, MRPL57, MT1E, MT1G, MT1M, MTBP, MTDH, MTERF3, MTMR2, MTURN, MTX2, MYH14, MYT1, N4BP2L1, NCAPG, NDNF, NDUFAF6, NEU1, NINL, NKX2-1, NMNAT3, NNT, NPY, NPY4R, NQO1, NR3C1, NRN1, NRSN2, NT5C, NTNG1, NUP88, OPRL1, OSBPL9, OXGR1, P3H3, PABPC5, PAH, PAK1, PARP14, PARP6, PCDH17, PCDHA4, PCDHB4, PCDHGA10, PCDHGA11, PCDHGA8, PCDHGB2, PCDHGB6, PCDHGB7, PDCD6, PDE5A, PDE8B, PDLIM4, PDZK1IP1, PFN2, PHF14, PHKB, PHOSPHO2, PI15, PIEZO1, PIK3R5, PITRM1, PITX2, PKP1, PLEKHG6, PLIN5, PLOD1, PLPP2, PLTP, PMP22, POU3F3, PPARG, PRDM5, PRLR, PROM1, PRR15, PRUNE2, PSMB8, PSMC6, PTGS2, PTN, PYCARD, QPCT, R3HCC1, RAD51AP1, RAD54B, RAE1, RARB, RARRES2, RBP1, RCAN1, RCCD1, RGS17, RHOQ, RND1, RNF212, RP9, RPL39L, RRP15, RTL8B, SAP18, SCUBE2, SDCBP2, SEL1L, SERP2, SFXN3, SHROOM4, SKA3, SLC12A7, SLC15A2, SLC15A4, SLC25A20, SLC25A23, SLC26A4, SLC27A3, SLC35G2, SLC39A9, SLC45A2, SLC6A15, SLC7A4, SLC8A2, SLFN11, SMAD6, SMARCA1, SNPH, SOSTDC1, SP140L, SPART, SPATA17, SPEG, SPMIP4, SPON2, SPRY4, SPTBN4, SPTSSB, SRGAP3, ST3GAL1, STAT6, STEAP2, STK33, STXBP5L, STXBP6, SULT1C4, SUSD5, SYCP2L, SYNGR2, TAF2, TASP1, TBC1D1, TBC1D31, TBX5, TCEA1, TCERG1L, TDRD1, TECR, TF, TFAP2A, TFAP2C, TFPI2, TGFBR1, TIMP2, TMCO1, TMEFF1, TMEM106A, TMEM131L, TMEM154, TMEM25, TMEM37, TMEM70, TNFRSF10C, TNFRSF10D, TNFSF13, TOLLIP, TP53AIP1, TP53INP1, TRAK1, TRIM2, TRIM34, TRIM68, TRIP13, TRIP6, TRPM4, TSPYL5, TUBB6, UBAC2, UCHL1, UMPS, USP4, VANGL2, VILL, VIM, VIRMA, VSTM2A, WDR17, WFDC5, WSB2, WTIP, XAF1, XK, YTHDC1, ZBTB7C, ZC3HAV1L, ZDHHC1, ZFHX4, ZKSCAN7, ZNF135, ZNF334, ZNF439, ZNF454, ZNF496, ZNF512, ZNF532, ZNF655, ZNF660, ZNF662, ZSCAN1, ZSCAN20

Column: 13059_2017_1266_MOESM4_ESM.xlsx-Table_S10-Unnamed_1
Caption: 169 genes with significantly altered promoters and 187 genes with significantly altered enhancers. Overall, 26**4**  This file includes Tables S5–S12. (XLSX 2964 kb)
Genes (5): CREB3L1, ERF, ERG, POU2F2, TP53

Column: 13059_2017_1266_MOESM4_ESM.xlsx-Table_S11-Table_S11_Top_100_up-regulated_genes_due_to_ERF_knockdown_in_VCaP_and_LHS-AR_cell_line
Caption: 169 genes with significantly altered promoters and 187 genes with significantly altered enhancers. Overall, 26**4**  This file includes Tables S5–S12. (XLSX 2964 kb)
Genes (72): AMD1, CALR, CCND1, CDKN1A, CKB, COX8A, DDTL, EEF1A1, EEF1A2, EIF4A2, FTH1, GAPDH, GATA2, HK2, HSPA5, KRT19, LRRC26, MT-CO1, MT-CO2, MT-CYB, MT-ND1, MT-ND2, MT-ND5, MT-ND6, MT2A, NPY, OAZ1, P4HB, PABPC1, POLR2I, PSMB4, RPL13A, RPL15, RPL17, RPL18, RPL19, RPL24, RPL26, RPL27, RPL35, RPL38, RPL6, RPL9, RPLP0, RPLP1, RPLP2, RPS10, RPS12, RPS13, RPS14, RPS15, RPS16, RPS18, RPS19, RPS2, RPS25, RPS27A, RPS3A, RPS4X, RPS5, RPS6, RPS7, RPS8, SDC1, SELENBP1, SLC45A3, STEAP1, TBX3, TMEM134, TPT1, TSPAN3, UBE2E1

Column: 13059_2017_1266_MOESM4_ESM.xlsx-Table_S11-Unnamed_3
Caption: 169 genes with significantly altered promoters and 187 genes with significantly altered enhancers. Overall, 26**4**  This file includes Tables S5–S12. (XLSX 2964 kb)
Genes (80): ACTG1, B2M, CALR, CTSZ, DHCR24, DUSP1, EEF1A1, EEF2, EGR1, FOS, FTH1, HES1, HLA-A, HLA-B, HLA-C, HSP90AB1, HSPA8, HSPB1, IER2, IFI27, IFI6, IFIT3, IFITM1, IFITM3, ISG15, JUN, JUNB, KRT17, KRT5, LGALS3BP, MT-CO2, MT-CYB, MT1X, MX1, MYC, P4HB, POLR2L, PTMA, RHOB, RPL13, RPL13A, RPL18, RPL18A, RPL19, RPL26, RPL27, RPL3, RPL35, RPL38, RPL8, RPLP1, RPLP2, RPS11, RPS12, RPS15, RPS16, RPS18, RPS19, RPS2, RPS23, RPS25, RPS5, S100A8, S100A9, SAA1, SAA2, SAA2-SAA4, SELENOW, SERPINE1, SFN, SLC25A5, SLPI, TACSTD2, TAGLN2, TMSB10, TPT1, TUBB4B, UBB, UBC, UBE2S
